Paper: PMC6635495
Source: Rummagene, which extracts columns of genes from supplementary tables. Genes are given as human symbols even where the study used another organism, and not in the table's order.

Column: 41598_2019_Article_46807.nxml--Organization
Caption: 15 s. Each sample was tested in triplicate. Relative expression was determined using the **2**  Primers used for qRT-PCR for the detection of DEGsOVCH2ReverseSLC7A10VCANCATHL2GFRA4ESR1LAMA1CFDMANBAL1beta-actin
Genes (7): SLC7A10, CFD, ESR1, OLFML1, LAMA1, OVCH2, VCAN
